Paper: PMC5352062
Source: Rummagene, which extracts columns of genes from supplementary tables. Genes are given as human symbols even where the study used another organism, and not in the table's order.

Column: oncotarget-08-1369-s013.docx-0-Gene_symbol
Caption: MSP was performed in 25 μl reaction volumes. The primer information is provided in **Supplementary Table S15**
Genes (17): EN1, SPON1, NID2, YTHDF3, RELN, ADCY8, NLGN4X, PRDM14, IRX4, LRFN5, ADRB3, NRN1, HOXD10, MEOX2, COL11A1, RYR3, GRM8

Column: oncotarget-08-1369-s013.docx-1-Gene_symbol
Caption: MSP was performed in 25 μl reaction volumes. The primer information is provided in **Supplementary Table S15**
Genes (22): TET1, ADCYAP1, PTGDR, DNMT3B, SPHKAP, NRROS, DNMT1, GAPDH, HTR1B, SALL1, DNMT3A, MAGEA1, EN1, GATA2, HS3ST2, HOXA11, PRDM12, DCTN1, TET3, LPAR2, DKK2, TET2

Column: oncotarget-08-1369-s003.xlsx-Sheet1-Unnamed_0
Caption: promoter-hypermethylated and promoter-hypomethylated genes in the 14 XWLCs is shown in Figure 1C and **Supplementary Table S3**
Genes (840): CHST11, GGH, HOXC12, LIMK2, LVRN, OLIG2, WNT7A, LHX1, CIAO2B, RSPO2, HSPA6, PIWIL4, WNT10B, HTR2C, CNIH3, H3C6, COL9A1, NRIP2, CD34, SOX1, PRIMA1, MLC1, NPM2, VAT1L, HOXA5, BORCS7, ZNF569, GEMIN4, UPK1B, PCDHB7, HOXC4, ST8SIA1, TRIM36, SLC6A2, ERBB2, PITPNM3, AURKAIP1, KCNA5, HYAL2, CCND2, BANK1, LHX9, CNTLN, KIAA1217, MAST4, EPB41L1, WNT16, TRAM2, APH1A, UNCX, HOATZ, TRIM72, SHISA6, CCK, RNF40, PFN3, BARHL2, ADGRF3, FERD3L, CRH, CAPN9, OLFM2, RNF152, ZNF334, CDH12, PAX1, ZIC3, HTR1B, IQSEC3, PENK, FOXD3, WT1, PCDHGC5, OLIG3, CCDC152, BUB3, POU4F3, MMP16, KCNJ6, LHX2, ANOS1, ONECUT1, FOXB2, FOXD4L1, MSC, KCNA1, TLX2, OR4D1, FOXE1, PRKRA, TAF15, PRAC2, FBXO47, WBP1L, ARL5C, RCAN1, TGFB1I1, TEAD3, ARFRP1, FLT1, FOXL1, PDX1, B3GNT7, FRMD6, ASTN2, HOXB3, HMX3, ZNF382, TAFA5, SH3KBP1, PRDM16, ARHGEF18, HRK, NCAM2, CCR4, ZNF671, CA3, BNC1, NPY, TOX2, DMRT2, FABP5, BHLHE23, HGS, WDR5, ATP9B, SLC3A2, TAFA2, MAPT, NELL1, COLGALT2, COLEC12, MARCHF11, NUDT10, ITM2A, SCAMP5, SOX7, BTG4, SHH, EN2, GALNTL6, ADAMTS20, FZD10, CPT1A, HOXA4, ZNF548, LIN28A, PRDM14, CDKN2B, MYADM, ZNF496, NPR3, RGS20, ITGA6, QTRT1, SASH3, MMP2, PAX5, EYA4, NALF1, MOS, BNC2, GPATCH4, HS3ST2, WNT3A, FOXI2, DLX2, SLIT2, VEGFC, SYT10, MOV10L1, CBLN4, MFSD1, SALL1, KCNG1, CES2, KCNQ3, BAIAP2, RGS3, AFF3, LTB4R2, POU3F3, AOX1, PJVK, RIN3, KRT9, EBF2, SLC39A14, OXR1, ADAMTSL3, MYO1C, PLPPR1, WRN, NPY2R, IRX4, GHSR, RORA, RASL11B, PLXNB3, SNAP25, C4A, HOXA1, PCSK1, PLXNB2, KLHL3, NID2, BARHL1, KRR1, ITGA4, GPR149, SORBS3, RTN4, VCAN, PCDHGB5, KCNC2, EGR4, TYW2, BTBD19, HAND1, ARL16, CYP26B1, NRN1, C1orf54, TLX3, CBX4, SYT6, CNGA3, VGF, GNPDA1, NUPR1, KIF12, CLEC14A, TBXT, HOXC10, DPP6, PRR20D, CYP1A1, DKK1, PCDHGB4, ATOH1, LHFPL3, CXCL5, DRC2, HMX2, ZNF570, PALM2AKAP2, TNNT1, H2BC26, PCDHGA5, MRPL43, GCNT2, ANKRD27, GDF7, FUT9, SSTR1, DKK2, PTPRA, GAD2, TMEM132C, PPP1R3G, SLC9A2, SNTG1, CEBPA, GFI1, ZNF154, DCST2, KLRG2, PCDHAC1, CFAP119, GPC5, DUOX2, MEOX2, KIF6, PLA2G3, EBF3, NFASC, PCDHGC3, SMG5, LENG9, SLC18A3, GDNF, DTX3L, PLEKHA2, SCARF1, KLHL1, DRD2, DUOXA2, CCKBR, FAHD2A, C2, TOX, CNN1, EPO, FOXD4, LYSMD1, CFTR, H3C1, KCNJ15, KCNK12, TMEM98, IL17RC, TRPC6, MAGEE2, TRAF7, RASL10A, TNFSF12, NTRK2, DCC, SHOX2, SPHKAP, WNT5A, ATF6B, SLC12A4, SMAD3, RXFP3, BSX, DLX6, SIX6, CCNA1, BHLHE22, PCDHA7, MARCHF3, GPR17, SLC32A1, CIDEB, ADAM17, IRX3, PRKAG2, TRPC5, ZNF527, NRROS, LRAT, ZNF140, E2F8, CDK5, ACTA1, ZNF214, HOXA7, HOXA10, PTCH1, PXN, HOXD11, CD40, CCDC184, NEIL2, IRX1, TAGLN, TRHDE, TCF21, SPTB, KCNQ1, GMPPA, PTDSS1, OXTR, CHAT, ARK2C, TUBB2B, NPPC, RELN, PITX2, ST3GAL1, TBX5, LAYN, ERCC4, VMO1, ERICH3, PCDHGB2, TBC1D14, HOXA13, GABRA4, FTMT, ADAMTS2, HOXB5, CALCR, LTK, PTH2, C1orf94, ZNF568, TRIML1, GSX2, SKOR1, TRAPPC1, TPH2, ICAM2, IFT38, COL1A2, PYY, MATK, MAGI2, CAMK2N2, FKBP4, H2AC25, PRR20B, ZIC5, ZNF582, MAF, ZNF454, FFAR4, TFAP2A, RPS6KA2, PGAP3, CYP2U1, TP53TG3B, SRRM4, CALN1, SCNM1, CXCR4, PRDM6, PRR20A, CDH11, GRIK2, PRR20C, HOXD1, OLFML1, PHGDH, SYNDIG1, SNCAIP, TNS2, CAVIN3, LOXL3, ADRA1A, PCDHB1, ZNF830, KIF5A, ELAVL4, MKX, ZFP30, APCDD1, KCNK9, BCAT1, EMX2, CSMD2, SPTLC1, ZNF829, SGIP1, POU3F4, PRDM13, CLVS1, EGR2, RTRAF, AADAT, TM6SF2, BEGAIN, CACNA1E, TMEM196, KRT13, MDGA2, ESM1, SYT9, CA10, PCDHB3, DOK1, CYP24A1, PARP9, CACNA1B, LBX1, LRFN4, TMEFF2, PROKR2, PAX9, FNDC1, CHMP2A, TSPAN11, NEFL, PLA2R1, STK32B, DLEC1, CFAP90, KCNK10, ONECUT2, NPHP3, VAX1, FOXD2, IGF2BP1, KCNA2, CCBE1, ZIK1, C4B, CXCL12, NGLY1, EPHB4, CALCA, UBE2M, UBA5, ITPRIP, S100A13, TFAP2C, FOXC2, TBX22, PCDHGA9, PDE4B, TAMALIN, SFMBT1, FAM78B, PCDHA5, PAX7, BMP7, GLTPD2, FOXF1, RFPL4B, GAN, CYP26A1, HOXD10, HOXC5, GFRA1, NRG1, NR4A3, ST6GALNAC4, PCDHB8, LIPG, CACNA2D3, TBX20, NR2E1, CORO6, TKFC, MYOD1, ADGRA2, PLXNA4, ZNF141, NAGS, GRID2, GALNT13, HOXC11, POU4F2, NOS1, SYCE3, ADM, KLHL6, FGF5, SV2C, MYF6, LHX4, C10orf53, NACAD, H4C5, HOXA11, HOXA2, INSRR, RGS9BP, HLX, SLC26A9, LAMB1, SPAG6, SHISA9, DMRT3, SOX2, DARS1, EDN3, SMO, ASCL1, PLPPR4, SP9, GPR148, C1orf226, PTPRD, ZNF441, HS3ST6, PEBP4, ORC4, FIBIN, DDB1, IRX2, DLX5, RTL4, TRPC4, CDX2, RALYL, C1QTNF7, CDHR1, LMX1A, GSX1, HS3ST3B1, ST8SIA5, HTN3, ZNF529, PTPRG, NPTX2, BEND4, HPSE2, ARMC7, KCNH7, SFRP2, KCNK2, NLRP14, DICER1, PPP3R2, TBX15, INF2, RSRC1, ADCYAP1, PHOX2A, KCNK13, S100A4, VSTM2B, RASIP1, SFMBT2, ZNF503, TAL1, DND1, NTM, KCNV1, SLC6A15, GSTM2, TNR, NDRG4, CSMD3, SLC68A1, RPL10L, GALR1, DSC3, ADAMTS15, PCDHGA11, EN1, IGFN1, ZIC2, SYCP2L, TMEM79, KCNIP3, ABCG1, PDE1C, NXPH2, NXPH1, S100A1, ZGPAT, DLX3, SACK1B, CLCN7, STC2, KRT7, DAAM2, CD70, PTGER4, CCNI2, CHRM2, TAGLN2, HAND2, SLC30A3, PYDC1, TBX18, L3MBTL2, BCL2L11, VSX2, KCNMA1, ENPP7, CARD19, BARX1, CASP8, USH1G, PDE4A, MAPDA, NEUROG2, RAD52, FES, GPR139, ADCY8, SLC5A7, LRRC27, LCMT2, LTB4R, PRDM12, CCDC136, PCDHB13, OTP, ZNF331, EOMES, OTX2, GFRA2, DYNLT4, DST, LRFN5, KLHL35, PREX1, H2AC7, DCTN2, H1-1, ZNF608, ADRA1B, HOXD8, NEDD9, ALDH1L1, OPCML, GSG1L, BAIAP3, FEV, GBX2, HOXA3, VSX1, PCDHGA12, PAX3, NPBWR1, PSMA4, GCM2, PRMT8, TP53TG3, GPR4, GPR158, SIX3, HAS3, TBR1, ISLR, STXBP6, SST, RAB31, PRAC1, ZMAT4, SERPING1, JDP2, DYNLT5, CLU, CD8A, RIC3, RFX4, CNTROB, PLSCR4, SLC24A4, NSG1, BDNF, DBX1, SIM2, PTGDR, ASIC2, SLC4A2, FOXC1, PGR, CD151, CRMP1, CARTPT, HOXC9, NMBR, PTGER3, C1QL2, ZNF530, PURG, SLC26A5, NGFR, ZNF804B, ZSCAN31, CDH8, CCT6B, CTSK, C1orf87, LIMD2, PCDHGB1, GATA4, RPP25, DMRTA2, STAT5A, ZEB1, AIM2, IRX5, PATZ1, SVEP1, PTPRO, HTR1A, MAPK10, ZNF264, AMBRA1, FAM78A, DCST1, CTRL, FOXD4L3, CD86, UGT3A1, ADARB2, SYT1, PCDH19, FGF12, MTERF3, CSMD1, RBSN, SH3TC2, HOXC8, BTBD18, CLMP, PCDHB4, TBX2, LDLRAD4, TACR3, ADRB3, TRIM63, ZNF667, SPON1, HOXD3, FGF10, OR51E1, NODAL, SPATA46, OSR1, KLHL40, NTRK1, ADRB2, SPSB4, CALHM6, HOXB7, HOXD12, THBD, GPIHBP1, TMEM244, FGFR2, KEAP1, GRM8, IZUMO2, WDR86, ANO4, H3C4, PDE10A, ARHGAP20, KCNIP4, OXSM, SATB2, KCNAB3, SLC27A6, PM20D1, CNMD, EMX1, H4C1, PCDH7, DCTN1, PRKG1, STMN2, ADAMTS17, OTOP2, CACNA1G, FKBPL, SLC16A5, PROM1, RIMS1, TSLP, PCDH12, CH25H, BRINP2, SLC5A5, TMEM233, IMPDH2, ZEB2, ZNF304, GATA2, PRR20E, EDNRB, ALOX15

Column: oncotarget-08-1369-s003.xlsx-Sheet2-Unnamed_0
Caption: promoter-hypermethylated and promoter-hypomethylated genes in the 14 XWLCs is shown in Figure 1C and **Supplementary Table S3**
Genes (207): EDN3, CPSF4L, AFDN, RNASE13, OR51B4, NOS1, KIR2DS4, TKTL1, ALOX15, GPIHBP1, PHF8, KCNE4, JAG2, OR2M4, MYH7B, KLHL34, GPATCH4, STRN, WDR59, PDZD2, IL12A, WFDC5, CAPN2, NDUFAF7, UBE2J2, HABP2, ABCC12, OR6T1, COA3, PTH1R, FGD2, ANO7, SACK1A, CDKN2A, BANF2, CRLF2, KEL, WDFY4, SPANXC, HOGA1, OAZ2, ZNF133, PCBP3, OR8K3, SOX7, GP1BB, FOXS1, RAC2, DNMT3A, PHACTR3, OR2T11, OR6K3, MERTK, LOXHD1, FRMD1, RGS9BP, TEX28, ANKRD27, TNK2, NXF2, OR10G2, ULBP1, SUN3, KCNK17, PTPRU, NALF2, C2orf81, IL19, KSR1, EPB41L5, LCNL1, ZNF556, OR8H3, CXorf49, MYO16, OR2T27, OR4D6, PCP4, MADCAM1, DSC2, CABLES2, HACD4, TFEB, OR51E1, TOMM5, PSME3IP1, PCK1, OR2T10, NAV2, PANX2, DCAF8, SLC25A48, OR8A1, NEK7, AGR2, NCOR2, TMPRSS11E, DGAT1, OR1S1, SPANXA1, ZNF17, FBP2, MORF4L1, RSPRY1, UBAC1, EHD2, OR2T4, PKP1, GSTA4, WDR54, MTUS2, VKORC1, SEC63, CLDN8, BEGAIN, ERRFI1, OR8H2, LEUTX, OR10Z1, OR4X2, PLAT, S100A16, HOXA7, DAPP1, SPATA19, AADAC, SLC38A8, SMAD3, OR2T29, RPAP1, PRDM15, OR2M5, OR5B12, BCKDHB, CABP4, SMYD5, CST2, CCR6, MSH4, S100A8, XG, PYCR1, MYH6, MFHAS1, TTC24, TAAR8, FAM216A, OR2T5, APCS, PIP5K1A, ETFA, PURA, CEBPZ, S100A2, SUN5, TNP1, PRAMEF17, NECTIN4, TRAPPC5, EFCAB3, OR2M3, AHRR, FITM1, BPIFB2, CXorf49B, OR14C36, POLE, PPP1R1A, GPN3, CNTD1, SYTL1, PLA2G2C, TMEM167B, AADAT, NPHP3, CDH26, OR1Q1, MAP1LC3B2, TRIM29, IL3RA, GAS7, RBM28, C1orf56, OR2M7, SPANXA2, OR2B11, DPM3, NFE2L2, CD6, NUP133, BANP, USP32, CACNG7, DKK4, OR5B2, GPR152, KRT5, HAUS6, SPTLC1, KCNK7, TIPE2, MAGEA1, PDGFD, EXOC3, MYL3, PXMP2, CIRBP

Column: oncotarget-08-1369-s009.xlsx-Sheet1-Unnamed_0
Caption: VENNY tool (Supplementary Figure S5C). The integrated results are shown in Figure 5B and **Supplementary Table S10**
Genes (1842): GRIA4, CUTA, C1QTNF7, MAGED2, ZFP92, SMIM11, TMEM144, PDE6C, HNRNPH3, ST6GALNAC4, PDCL2, POU2F2, ZNF772, KIF19, APC2, KCNA6, EIF5, OR5H1, CGREF1, LHCGR, POU2AF1, GPR3, C1orf185, BRINP2, PHYHIP, ZNF232, ZNF572, HTR2C, SPATA24, DERA, GABRA2, EMILIN3, C1orf226, ITPKB, HEATR6, SFRP5, GPR101, EDAR, TLR7, CLDN11, STAG2, MX1, ZFP37, TNFRSF8, HCK, FER1L6, WNK2, REST, SNAI1, GFI1, BEND4, BACH2, ABI3, EBF3, PAH, VSTM2B, NUMBL, PLPPR1, APOBEC3G, TTC33, TTC13, HIC1, PHETA2, NMNAT2, ZNF347, ADCYAP1, COLEC12, THSD7A, KDM5B, RNF212, MICAL3, OXT, SLITRK4, LDLRAD4, CPT1B, CFAP91, C19orf12, PRDM6, RTL1, PRDM8, VPS39, KANK4, NMUR2, HTR2A, FCMR, NCAM2, EXOSC9, SHE, LPAR5, GPHA2, METTL15, MYLK, CASP7, TTI2, PLVAP, TBX5, PKIB, GPR27, VWCE, CPNE9, NAT16, HOXC6, PCDHB11, SMC2, MARCHF3, OR2L13, BMPR1B, KIZ, NOX3, TMEM26, GABRA5, ZNF418, CADPS2, CDK14, SEMA4D, PTPRD, PPP1R3F, MCHR2, HVCN1, LIMK2, OR2AG1, NUDT10, APOB, NR2E1, CRYBA2, TAS2R38, DAB2, KRT40, EBF2, PCDHB3, CFAP57, RGS4, ATP2B2, KRT33A, LRRC32, GP1BB, SLC17A9, DLG2, TCEAL2, LRRC3B, RNF216, OR51E2, YIPF4, DDX3Y, FRY, CAPN11, FHL2, DNAH8, HECW1, FOXC1, TCEAL5, PDZD4, SEMA3B, DDAH1, FLRT3, CENPL, DRC9, SHANK2, UMODL1, TRPA1, KRT31, PANK1, PAQR4, MEPE, ATF3, GHR, TRIM68, FAM43B, BSX, WIZ, TRIM36, BCL2L11, ZDHHC9, SLC2A9, SCG3, SAC3D1, HEXIM1, GOT1L1, CDKL5, ARHGAP20, TSPYL4, TNPO1, TMTC1, ADORA2B, PRF1, CCDC181, CA10, SLF1, JAM3, HSF4, TMEM121, TACC2, UPP2, TNFSF14, LRCH1, ST6GALNAC3, SHC2, OR10A2, MEGF8, ARRDC1, PSMF1, MOB4, FFAR4, CAMK2A, FANCF, ZNF75A, MAB21L3, CNGA3, SCN2A, ADAM29, ARPC1B, PLEKHO2, UBE2A, NIBAN2, MRPS18C, ZNF804A, SHFL, HSF2BP, TAMALIN, RIPOR2, SPATA46, KLHL10, WARS2, CD248, GRIN2A, GPRC5B, BHLHE22, TMEM108, PLEKHG5, ADM2, B4GALT2, GNGT2, SPHKAP, TMEM100, TRIM69, TPH2, SPRY4, ABCC9, RXFP4, IGBP1, DEMA1, DPP10, MAPK12, ASAH2, TECTA, CDH12, CFAP46, AGL, CAVIN2, RAB6B, CENPT, TMPRSS13, ATP1B2, RUNX1T1, SLC27A6, BEST1, GIMAP7, UGT2A1, HCCS, DAAM1, NAGLU, EPHX1, WDR25, NEFL, DHRS11, LCE1C, B3GNT8, KCNJ12, CTNNA3, MTPAP, OTOP1, SPATC1L, ALDH3A1, HOXA11, TRMU, PPP1R9A, RIPOR3, SLC18A3, PACSIN3, TSNARE1, TMEM121B, ART1, RAB42, CCER1, TP53BP1, DNAJC4, NR0B1, TENM4, GANAB, C8orf34, SLC16A4, TMPRSS6, ATF7, SST, RPP25, AGBL3, DTHD1, FAM135B, EFCAB8, LHX1, CHRNA2, DIDO1, TEX26, PDGFRB, DEFB119, PRICKLE3, HNRNPU, IL27, LHFPL7, THRA, CIBAR2, XKR4, EGFLAM, PLEKHA6, CD40, MAGEH1, STX1B, ELFN2, CRYBB1, GRB10, PRKG1, DPPA5, UNC5CL, HSDL1, CYP2D6, C1QTNF3, C4BPA, SYT6, TPPP3, SLFNL1, FGFRL1, CREB5, MS4A6A, SEC31B, EGLN2, PAK5, P3H2, MPP4, SLC17A6, FGR, SORBS1, SATB2, PATE3, AURKAIP1, DHRS9, GFI1B, G0S2, MYOT, ST8SIA2, KCNJ2, PPFIA2, FAM229B, COL19A1, PCDH11Y, NHLRC4, CADPS, SPMIP3, PRKAG2, CACUL1, LRP1B, NOTCH4, KRT2, RRAD, ARHGAP6, GPR78, GPRIN3, FGF10, MLLT11, GARIN1B, CLDN10, MCAM, CPEB1, FAM162B, MRAP2, SLC13A5, ZNF721, RELN, TNFAIP2, CRYBA4, FUT4, NLRC5, IRF8, CBFB, CAST, SEMA6D, GCNT2, MBL2, AGER, TELO2, EGF, POU4F3, IQSEC3, GHITM, TMEM225, SERPINA5, POLR1H, MACIR, FOXF1, SIDT1, KCNJ15, CCNA1, FASTK, RNF144A, EYA1, C4BPB, RASGRP3, DAB2IP, TNP2, SNCB, TLK1, PRPF40B, FGF19, MPPED2, NFATC2, ICAM5, NLGN4X, PCDHA12, COMMD3, HS3ST2, ADGRG7, GCKR, EIF3I, PCP2, TBCCD1, SLC22A17, ZNF169, POU2F3, ELOVL3, RNF182, PLA2G2C, AGPAT3, ADCY10, DYNLT4, SRP9, TOX2, PTPRS, OGT, ABCB6, MAFG, HIF3A, CUEDC1, TMEM196, MMP2, DBX1, ISM2, SFXN1, PARP15, UBQLN2, RFFL, PLEKHA5, TMEM52, FOXB1, PACRG, ROBO1, MAGI2, C3orf49, TMEM45B, RLN3, HSD11B1, DRD2, CCDC134, NBL1, FAM50A, MSMB, TMEM132E, MAFB, BIRC7, MBNL2, EMD, C1orf54, FLI1, GDF7, NFATC1, ATP10D, MFNG, SLC8A1, RFLNA, FGFR2, MEF2C, KRTDAP, TMEM178A, EIF4E3, ESRRG, SDR42E1, NLGN1, ERICH6B, SLC29A4, NDNF, TLR5, ADORA2A, SYNGR3, TNS2, TNXB, NDST4, MOGAT1, GTF2E2, LOXL3, HHATL, SLC16A1, LGR6, CBX4, TECTB, IL6, KIT, PADI1, TRIM67, MASP2, TSPAN4, ZMAT1, STARD8, PDE4C, ERG, GPATCH2L, OCA2, NRK, ABCA1, CRISP2, LPAR1, ARFRP1, CDR2L, PRR15L, GSTM2, NDUFA3, GAL3ST3, SVOPL, OR2D3, ASTN2, CCDC50, ABO, PHYKPL, RCAN2, CPLX2, IL31, VSX1, OR5H14, RBM12B, HS3ST6, MYLK4, TMEM232, VCAM1, KCNK10, PGLYRP3, BCLAF1, SPSB4, GFM1, HTR4, CCL24, ATP6V0E2, TAF1C, ADIPOQ, OR2H1, SGK1, TEX101, CFAP74, MRTO4, GPRASP2, PTGIS, RASGRP2, PPP1R1C, CAPN15, LMX1A, FADS2, PDLIM5, PLEKHG6, CSMD3, GRP, TENT5A, TUBB8, KATNB1, FABP7, NSUN7, SLIT2, WDSUB1, SOX18, ZNF300, CNTNAP2, RET, SLC35F1, THRSP, ARHGAP27, ZNF287, SERPINA12, R3HDML, DISP1, ROBO4, ARHGAP25, SOX3, HR, ITGB2, MXRA8, DTNA, AIFM2, SMAD2, ARMC5, CHRM2, GAB2, COL6A2, MNAT1, FYN, SPIRE1, SYNE1, SLC6A3, PCDH19, ASB10, CFAP95, SLC6A15, FYB2, SYNDIG1, MYOD1, WNT1, PTF1A, MAPK10, BMP2, GRIP1, PTCH2, GLRA2, KCNH2, CDK5R2, NRROS, WFIKKN1, ARMCX2, HDX, MAP2K3, GRIK1, ZNF605, GLA, WT1, ASGR2, LYPD5, FAT2, KCNV1, TTLL10, CYP1B1, FAAH2, MAP3K7CL, ERC1, SFRP1, E2F1, CTRB2, DNAJB13, RAB7A, GALNT17, MLANA, GATA4, NCR3LG1, TXNRD1, CPT1C, ZNF878, MAPK8IP1, SYDE1, ABCB4, AMDHD2, PXDN, IGFBP2, TMEM59L, PLPPR4, EIF1B, SHD, CCNQ, REG4, COL5A2, TSGA10IP, EPHB6, KATNAL2, RBSN, IL9, LIPF, TYMP, GPER1, NPR3, KCNB1, TXNL4B, CHST11, ZMYND12, TRAF7, POU5F1B, PRKAG3, CNOT6, VRTN, MS4A14, ALDH8A1, NOX4, MBNL1, GFRA1, C16orf54, RAB9B, CCDC198, CACNA1G, VPREB1, GRM5, EPN3, MTFR1L, CASP8, ELN, AKR1C2, KIAA1217, IKZF3, DDOST, ZNF563, CACNA1I, GPR35, COPS9, RASL10A, C1orf21, MYBPC1, ACOT2, TTC39A, DUSP5, ELF2, CACNA1H, DUSP9, BDH2, CACNA1C, PLEKHB1, SLC28A2, LRP8, SMIM21, ADCY8, VCX3B, MOSPD1, MB, SINHCAF, ACSL1, SCUBE2, SHISA9, GAL3ST4, ASIC2, PSMA1, ABCF3, CHMP2A, DPM2, BTLA, ELMO1, APCDD1, RNF5, AP5S1, NREP, GNG2, KCNG1, ZDHHC19, GATA2, GSTM5, FAM3A, ZNF485, MMP25, GPM6B, FANCB, HTR5A, PROM1, CXCR4, STX11, NACAD, FOXP1, TSGA10, FAM13C, PEBP4, LRRC43, GBA1, OR5B3, SULT1B1, HOXA3, CEP78, WNT9A, OR4A15, CDKL2, VCAN, SEPTIN9, ZBBX, KRABD3, PLAGL1, NXPH1, NAP1L5, FEZF1, BEAN1, MFAP2, NEK10, ASTN1, DNASE1L1, SFTPA1, UBA1, CNTFR, C6, NUDT6, FAM221A, PCDHB13, ASPH, PXT1, NPEPL1, UPB1, CRMP1, ECE1, GPR88, HOXA6, CIMIP2C, ACRBP, GPR4, SULF1, ZNF804B, DBNDD1, ARGFX, SH3BP2, ABL2, CLCN4, NUFIP1, C1orf94, DNAJC6, RNF141, MEGF10, AVPR1B, HS3ST3A1, THEMIS, SAMD13, RNF113A, HTR2B, KCNQ1, PTPRO, SOX14, EXPH5, CALCR, SRC, GSN, BAIAP3, NDRG4, MMP16, EMX1, AKAP6, NEFH, KRT12, TRPC3, RIMS1, PGAM2, GPR179, OR4D1, SPRTN, CDH11, C6orf136, RTEL1, LONRF3, TMIE, ADRA2A, ZNF445, DIRAS2, SKAP1, FLNA, LUZP2, ZC3HC1, FAHD2B, CLC, OR10A3, CARD14, DHRS4L2, UNC5C, DIO2, CD82, TIFAB, PITX1, TRPS1, KCTD5, IGF2R, PARVG, NRCAM, GATA5, EPS15, TACR3, SNCAIP, NRF1, OR5M1, ASCL1, ZBTB38, PMP22, USH1G, PCDHB4, TTC23, PAK3, LYSMD2, CRYGN, NRXN2, WNT6, ASCL2, ADD3, TSPAN18, PROX1, ACOT13, KAZALD1, CAMK2B, ICE1, PM20D1, PISD, ABCG1, ZNF709, DUSP2, GRM3, SMOC2, C1orf87, STEAP2, NRG3, H4C2, CABCOCO1, TUBA1A, CXCL5, CNST, CD47, NOS3, ROBO3, IRAK3, CMC4, ZP2, SOX1, SMCP, CPXM1, SLC26A3, PAQR8, MBP, DAAM2, CHRDL2, HNRNPH2, KIF2A, EPHA5, CLEC10A, ELF1, TTC29, CLCN5, RAPGEF1, DRC5, DLG3, MKX, ZFX, HLF, RHOA, HOXC4, SLC6A6, NDP, KCNJ1, FABP2, IRF4, SH2D6, ZNF311, SCGN, ADAMTS1, RPA2, PTGR1, PIGR, PTGDR, TNFSF9, GRM2, TPRG1, LTB4R, GABRA3, CHGA, PEAK1, ELAC2, EGLN1, CYRIA, VWC2L, PKN1, GAL3ST1, AMER2, CTBP2, GSDMB, BASP1, KCNJ9, FOXRED2, BMP7, TMEM266, ARX, MAD2L2, MYOM1, FLG, UNCX, PITX3, GJA1, PGF, DNAJC22, TFAP2B, CALN1, PPM1M, TMCO2, ARMC3, NEK9, GLP1R, UGDH, GNA14, GAST, L3MBTL4, CHCT1, SPMIP2, PDE3B, MGMT, FBXW11, TNNI1, SLC12A5, DUSP26, EXOC7, INPP5D, ECEL1, GBE1, CYB5R3, NDUFV1, MPEG1, HES3, PITPNM2, FRMPD4, SLC51B, C14orf39, FAT3, EN1, FGF13, NR2F2, HMGB4, WIPF3, LHX3, FBLN2, RHCG, ZG16B, NFASC, GSG1L, MICA, CERKL, PTH2R, EDNRB, NHSL1, ZNF532, POU2AF3, PJA1, FAM149A, IL11RA, PXYLP1, GDF6, COL11A2, DLK1, MYO1H, KRT9, CMC1, GUCY1B1, MYO3A, MITF, GASK1B, CPNE4, ZNF585A, ROBO2, PPP1R3C, SPP1, CREM, P2RX6, ADCY5, OLIG2, CAMP, KCNA1, FOXN3, FGF12, ZNF438, ZBTB22, KCTD16, DCTN1, USP50, GJB6, CYP39A1, CA8, ATOH1, TM9SF4, MTM1, NGFR, ST8SIA5, HSPB6, PDE1C, CBLN2, SMR3B, PYY, LRRN1, SATB1, RFPL2, ADGRG3, MGST1, ANOS1, KLF1, CAND2, MCTP1, B3GAT2, SELENON, GUCY2F, GLT1D1, CALML5, MRPL11, BEND6, TRIM39, OOSP2, CAMKK1, LAGE3, KCNN2, PCDH8, DRAXIN, MLKL, C1orf35, COL18A1, IL1RAPL1, BMP1, HSPBP1, CASP1, DHRS7C, APC, NME9, CHL1, MT1G, CXCL13, PDLIM4, EPO, RTP3, DOLPP1, NGF, ITPRIP, ONECUT3, CNIH2, C5orf24, OLFM2, WARS1, HS3ST1, LIPJ, FAM120B, ABCC2, SYCN, PPP1R13L, ST3GAL1, TSPOAP1, LAT2, BPIFA2, FLG2, KLF8, PRG2, KRT39, LRRC20, EPB41L1, SEPTIN6, CDC42EP2, SALL1, KIF26A, ATXN7, CX3CL1, LHX9, TRAPPC2, SRCIN1, TAS2R39, APLNR, OR5K3, UCHL1, TCF7, VENTX, GARIN5B, SHROOM2, DGAT2L6, MS4A13, CHRNB2, CDH13, SV2C, MT3, SLITRK3, ABLIM2, C1orf146, IL4, HPCAL1, TMCC1, NT5C3B, ALDOB, PMEPA1, PKD2, CCND2, PAQR6, LYL1, PRKCZ, ERBB2, EEF1G, TAFA2, PIM2, BCAS1, LIMD2, ITGB7, NRXN1, PGPEP1, PPP2R2C, HTR1E, PLPP4, NDUFB10, NALF2, NUAK1, LRRN3, CRISPLD2, PEX14, ZNF471, MXD4, HDLBP, KRT20, CABLES1, SLC4A4, KCNE1, CDKN1C, QSER1, PDCD4, RTN1, RHBDL1, CNGA4, RBM47, CLEC2L, VAX2, COX4I2, ASB9, RFPL4B, TBX15, LYPD2, TNR, HPCA, GPALPP1, ABAT, ARHGDIB, NPAS2, MFF, SAMD8, ARHGEF7, APOA1, TDRD10, GPC4, SPTBN4, BIK, OFD1, MPP2, DUSP10, AGPAT1, SOX11, GJC2, SLC16A12, SOX8, KLF11, CHRNE, NNAT, OTOP2, COL23A1, ZNF132, PHTF2, CISD3, GALNT9, DACH2, VSX2, MASP1, AGAP2, CFAP44, VASN, SYNGAP1, CD86, CACHD1, SPATA25, RHBDF1, NOAZFP, TMOD2, MTCL3, TTC9B, LIPN, GNAS, TMEM229B, B4GALNT2, MIEN1, NIBAN3, ADAM2, PROSER3, OLFML1, CALCA, NLRP14, HRH3, EIF4E1B, EGR2, HHIPL2, SNRPN, NPTX2, E2F5, PC, CLRN3, NPHS2, KLHDC1, UBA3, DLGAP4, SLC22A13, PRKACA, DOCK2, PDE4D, OPN4, SH3PXD2B, SLC7A14, GSTA3, BCL6, SNTG2, FUT9, NR1H3, FGF1, TLR10, SEMA4G, MGAT1, SNAP25, CYP27C1, DAOA, MAGEE2, KLRG2, LMOD3, CTSZ, CPED1, HMX3, MAP3K13, WNT3A, MGAM, DDIT4L, SLC1A2, OR10H2, HEPACAM2, STAP2, CDH18, TMEM184B, PTGER3, GUCY1A2, DRC1, SORCS3, OR5H15, ETFB, SLCO1A2, F5, RAP1GAP, SERPIND1, PCGF5, BAHD1, C11orf68, TDRD1, HS3ST3B1, ZNF385B, TKT, RHBDL3, ABCF1, CDC42EP5, S100B, KCNK13, GIMAP8, ISG20, PPIE, IQSEC1, TBC1D14, LYRM2, EFCAB10, SSTR1, ZEB2, TEX14, CBLN1, NTS, SMS, CCDC81, COX18, ZFY, CEACAM18, ENOSF1, RFX6, TAC3, SOAT2, ANK3, PALLD, FFAR3, CD93, HTR1B, MSX2, CRYM, GULP1, VNN1, CIRBP, TGFBI, CIDEA, SLC38A5, RAD52, GMFG, IL18, ALX3, ATP1A3, DDR1, LPAR4, CCN4, ASAP3, CCR3, BRD3OS, OR7C2, PROX2, TMEM91, PNOC, C12orf60, BDH1, ATP10B, CLVS2, UTF1, GPR61, ARHGEF16, BLVRB, GUCA2B, GAS7, WBP1L, PRDM16, LIFR, NHS, JMJD7, C1QTNF4, SELENOV, DNASE1L2, PIANP, AMBN, PGLYRP4, NEBL, CALB1, LCMT2, CASR, PROS1, NEFM, SLC9A2, SYTL2, GRIK2, S100A4, LRRC24, BDNF, COL21A1, CPLX1, GNE, SNCA, GLS2, ITIH1, DISP3, DCHS2, RASL12, IGFBP4, CASKIN1, VGLL2, SCAMP5, RBFOX1, TAL1, MID1, P2RY2, CYP26A1, TTBK1, OR10V1, KCNA4, CEP104, INTS1, ABHD6, PPP1R16B, DHX38, EOMES, PLAU, CPLX4, ITGA2B, GLB1L3, CTLA4, MS4A12, SEMA3A, FMO3, ACTA1, DEGS2, CDH19, TP73, ZNF331, TEX12, STXBP2, CACYBP, RASGRP1, ADRA2C, ARHGEF4, KLHL33, OPLAH, ALDH1A2, FAM24B, TAFA5, GHSR, AURKB, SYT2, PLIN4, CNPY1, PRDM14, CDKN2C, CSMD2, CASP4, PCDHB5, MBD2, STK32C, TMC3, GGT1, OR52N5, F2RL2, SLC12A6, FOXI3, ADCY1, CSF3R, BTBD19, CHAT, SYT1, SRRM4, LRCH2, CYP20A1, SIPA1, POU2AF2, KANK3, PTCH1, FOXI2, PAX6, ZSCAN31, STIP1, C10orf53, SIX3, KANK2, LEPR, IKZF1, GNB4, IGFALS, TMEM98, MGAT3, SP5, CYGB, RPL37, SLC7A10, TCP1, IL21, C1QBP, ASIC4, VGF, ZNF222, ZNF510, PYGB, MINDY3, ABHD14A, DSCAML1, UBFD1, UGCG, CD36, GDAP2, PTH2, MYT1L, FZD10, FAM110B, ICOS, ARHGEF10, FAM124B, SLITRK2, DKK2, MAPRE1, FBLL1, SYCP1, RNF150, TPPP, PHGDH, KISS1R, NTRK2, ELAVL2, BSCL2, SPNS3, GPT, SCOC, GNG4, EIF6, MT1A, NCAM1, DENND2A, HARS2, CHTOP, NSMCE3, C5orf52, ENTREP2, KLHL3, SAMD3, COPZ2, CEP15, STMN3, SNX32, TIAM2, CNN1, NT5DC2, GREM2, PREX2, SYNPR, ODF2L, IPCEF1, SNTG1, HTR1D, HSD17B10, GCNT3, VHLL, CBX2, CREBZF, TMEM179, ESD, PRM2, KCNAB1, CACNA1E, MAP2, THRAP3, POLD2, EP400, TFR2, GSX1, RETNLB, APOL3, UGT8, LBX1, RASSF9, BTG3, ULBP3, SUSD3, PLEKHG7, L3MBTL1, GCM1, ETFBKMT, TM6SF2, GATD3, MAPDA, OR9A2, SLN, GDA, TEFM, SLC30A3, SLC39A8, MTUS1, KRT37, RPLP2, CPT1A, ACBD5, KCNK4, TUBB2B, GIPC1, SGIP1, G6PC3, TRH, EEF1D, FNDC4, ARHGEF3, ADRB3, SERPINB9, TNC, SGMS1, ARL5C, MAL, SLC16A11, INSC, DCHS1, PRDM12, ADARB1, BCOR, ENPP4, MYO1C, CYB5R2, FGF4, RSPO1, AP2M1, DMRT3, SERPINB2, COL9A3, PPP1R3G, OPCML, SRPX, GRIN2C, QTGAL, RASSF1, KCNK3, ZBTB7C, ZNF334, RTP1, DLX5, KCNJ8, ANKS1B, CHAC1, ESX1, VARS2, ASXL1, ZNF354C, LRRFIP1, ACSS3, CCK, PLAC9, BEGAIN, ZNF583, SEMA6A, MADD, ETS1, ALPK1, PHOSPHO1, ZPBP2, LRRC4C, NAALAD2, PRG4, PLA2G4D, MXRA5, VPS28, CNTLN, RTBDN, UTS2B, PCDHB16, GRID1, SLC24A4, CR2, GNG7, GPX6, SLC28A1, KIAA0825, YPEL5, ST8SIA3, PAX9, B4GALNT4, DCC, GLI3, MUC21, CRH, CRABP1, ARSG, CLEC5A, CCKBR, HMX2, LPL, BSN, PNLIPRP3, WNT3, KCNK9, OR5K4, FOXG1, DDIT3, LYRM9, SCARA5, FBXW7, SHC3, FBXO39, PPP2R2B, NEIL2, ADGRB3, CLN6, SMPD3, HOXC12, RAD51C, CAMK1D, ABHD14B, LGALS7, PRLHR, PKP1, MAFK, FRMD6, SEC14L4, MACROD2, APBB1IP, MTMR7, MRAS, RUSC1, C3AR1, TMEM128, ZMAT4, GLTP, OR52I1, SLC16A6, WEE2, STEAP3, ZDHHC15, OLFM3, LCN2, CDK10, WNK3, CFTR, FILIP1, KRT83, DLX4, TMEM215, DSPP, FOXP4, FERMT3, H4C5, COL22A1, PKHD1L1, PENK, SYTL3, LGALS3, ANKRD55, MBD6, RAG2, NOS1, CPNE5, PLA2G7, SFRP2, LIN28B, FAR2, WNT11, PABIR3, ADAMTSL3, HMHB1, MTOR, CRISP1, MTCP1, HEY2, GABBR1, CEBPB, PCDHB6, MROH2B, RAB37, SLC16A3, PPP1R10, GLTPD2, PDPN, TSSC4, BCAR3, PLXNA4, OSCAR, PPARA, BRCC3, SLC26A5, FGF17, LYPD1, SLC43A3, GDNF, HDGFL1, OPN5, COL25A1, LOXL2, L3MBTL3, ELAVL4, SLC45A4, S100Z, FAM216B, IFI44L, PRDM2, GDF5, HPDL, IAPP, ISLR2, NXPH3, AMIGO3, ACACA, PDE9A, HOXC5, HTRA3, KCNA2, VSIG1, OR6K2, ENOX1, HSD3B2, MLC1, UBE2QL1, BTG4, RRP1B, P2RY12, KCTD1, AARD, HAPSTR1, EPB41L4B, DRC2

Column: oncotarget-08-1369-s009.xlsx-Sheet2-Unnamed_0
Caption: VENNY tool (Supplementary Figure S5C). The integrated results are shown in Figure 5B and **Supplementary Table S10**
Genes (198): F13A1, ELF3, KLK14, NCOA2, LILRB5, ELFN1, SERPINH1, COMMD7, RGS9BP, OR6F1, ZBTB4, PNPLA5, MST1R, RNF186, RSPRY1, GSDME, MRGPRE, MIDEAS, SHISAL1, CHRM1, BSG, SIGLEC8, CEACAM7, PPM1H, PTPRE, GTF2IRD1, EFHC2, OR1A1, ENTHD1, XAGE5, SACK1A, OR4D6, FARP1, CCR6, ZNF557, MUC5B, SPIN1, OR51Q1, CLDN8, MEFV, MYOM2, PPDPFL, PRDM9, GPR68, TUB, DUSP21, TRIM7, PRXL2A, PHLDB2, ABCC5, OR8H3, ABHD3, NLRC3, LILRA3, DSTYK, NACC2, POM121L12, LCK, SH3BP4, PDE2A, DYRK1B, TENM1, CD19, DNAJB8, MIER3, KALRN, PTGS2, S100A16, UBXN11, KLHL32, HMGA1, SYT5, SCNN1A, ZNF716, PDE6B, SPACA7, TNFRSF19, TMEM216, MYEOV, SPINT2, MID2, FCGRT, OLFM1, ERRFI1, PSORS1C1, UNC13A, IQSEC2, OSBPL5, LUZP1, GPIHBP1, INAVA, RASGEF1C, MAGEA1, TAAR9, OR6B2, OR2Z1, ANKRD27, ZC4H2, ACSBG2, XIRP1, SIGLEC12, OR4B1, C4orf50, ZNF879, OR51B4, KLK1, PKNOX2, CHST9, COX7B2, MGAT5B, GLRB, KIF25, EHD2, SYT8, HOPX, ZNF831, PDCD1, SOWAHB, IFT52, LPAR2, KCND3, ALDH1A3, HDAC11, NYAP1, PCBP3, MRPL23, NAV2, MAGEA12, IL17REL, CDYL, CEMIP, OR8B4, KCNAB2, OR2A14, SLC35G6, LCN6, EPPIN, FFAR2, ALDH3B2, OR51S1, UNC13D, AP3B2, CSGALNACT1, TREML2, ATP10A, POU6F2, PHACTR3, HRH1, TRAF6, PAGE4, ZMYND15, NIPAL1, LILRA2, RBBP8NL, RPL28, ZFHX4, TNS1, NLRP6, LMO4, BTK, HBM, CTSD, PLEKHA7, C14orf180, DENND1C, FAM169A, NEXMIF, RTL8B, TGM2, RBMY1F, ASB14, CCNJ, FCN1, ZNF648, XAGE3, LSAMP, KLK11, OR2T6, EDN3, P2RY10, NCOR2, OR51T1, TRPC7, RSPO4, ALPL, ZNF528, GALP, DPF1, FAM131B, CSAG1, PORCN, STAT5B, LILRA4, TMEM31, PPP1R13B, HMGA2, GUSB, TMEM132B
